Paper: PMC5659191
Source: Rummagene, which extracts columns of genes from supplementary tables. Genes are given as human symbols even where the study used another organism, and not in the table's order.

Column: v1.xml-Table_3-Gene
Genes (10): ATG16L1 ATG5 CXCL5 IL10 IL23R IRF5 IRGM NOD2 SOCS1 STAT3
